Paper: PMC12085557
Gene lists read by software from the paper's tables and supplementary files (Rummagene). Names were converted to human gene symbols, whatever the organism studied; row order is not kept.

Column: 43856_2025_Article_895.nxml-Table_2-Protein
Genes (6): PEBP1, EPB42, IL1R2, DDR1, PIK3IP1, CD36

Column: 43856_2025_895_MOESM3_ESM.xlsx-Sheet1-Protein
Genes (20): HEXA, EPB42, XPNPEP2, TKFC, RNASE3, CD36, SMPDL3A, ADAM15, DDR1, FDPS, AHSP, IL1R2, PEBP1, TUBB, KPNB1, PTPN6, PIK3IP1, TPM2, RAB7A, PDCD6IP
